Gene lists read by software from the paper's tables and supplementary files (Rummagene). Names were converted to human gene symbols, whatever the organism studied; row order is not kept.

Genes (78): SIK3 CNTNAP2 ERI3 SUMF1 TRPM1 TP53 HIPK3 MYH9 TRAPPC9 ZBTB20 STAT3 MALRD1 UCHL5 OXR1 TTC28 KIF18A GALNT17 LRMDA THSD7A CLEC2A IMMP2L GPHN SND1 THAP11 NF1 SSH2 NEGR1 IQCJ HHLA2 CTCF CDK13 TMEM38B CCNDBP1 SPI1 TBX21 CHSY3 WWOX MYC MIS18BP1 NCOA7 DGKB ATP8A2 LYST PRKG1 ZNF804B AUTS2 FRS2 PRKN LAMA4 P2RY2 CAPRIN1 ACOT9 CTNNA2 FAT3 NAALADL2 RPS6KA2 GRIK2 MACROD2 SMYD3 EXOC4 KIF26B NRP2 TCF4 KCNMB2 NFIA FHIT NCAM2 LRRC7 BCO2 LPP RIMS2 MRPL33 LSAMP PARD3B PIGN SLC38A1 BRD3 PIAS2
Column: NIHMS57096-supplement-5.xlsx-Suppl_Table_4-Unnamed_6

Genes (72): SIK3 TBX21 IMMP2L PRKN HDHD2 STS CLEC2A SMYD3 NAALADL2 PTPRK METTL15 NFIA SUMF1 PHEX RPS6KA2 CLMN ZBTB20 TP53 FRS2 PARD3B CNTNAP2 NUTF2 CHEK2 SH3RF2 APOO NEGR1 RAPSN KIF26B LRMDA TNPO1 SUGCT WWOX FHIT FMNL2 PIAS2 ADAM12 CTNNA2 GPHN AUTS2 PPRC1 GALNT17 COL5A1 CHSY3 OXR1 ERI3 KCNMB2 SND1 EXOC4 ZNF804B DENND4A MACROD2 USP43 SLCO1A2 LINGO2 LRRC7 HHLA2 CAPRIN1 PITPNB PRKG1 TRPM1 LPP SHC4 THSD7A LSAMP DIAPH2 MYH9 FAT3 IQCJ HIPK3 ABCA10 GRIK2 TCF4
Column: NIHMS57096-supplement-5.xlsx-Suppl_Table_4-Unnamed_10

Genes (63): RPUSD1 PI4KA LRMDA ZNF74 CCDC78 THSD7A JMJD8 RIMBP3B LZTR1 WDR24 WDR90 P2RX6 FHIT OXR1 FBXO42 STUB1 PGCKA1 KLHL22 HAGHL DIAPH2 THAP7 DCAF5 CLXN HIC2 TMEM74 LRATD2 AIFM3 SCARF2 POU5F1B METRN SNAP29 MYC WFIKKN1 RHOT2 PFKP ANTKMT SUMF1 MCRIP2 MCC CRKL CPLANE2 LOC102724197 RHBDL1 METTL26 SPATA21 FBXL16 MED15 SLC7A4 CIAO3 MSLN PAOX STS RAB40C WWOX GNG13 SZRD1 SERPIND1 AUTS2 RPA4 NECAP2 PRKG1 NBPF1 CHTF18
Column: NIHMS57096-supplement-6.xlsx-Suppl_Table_5-Unnamed_3
Caption: 0.7–2.2 substitutions per megabase and 0.1–0.2 indels per megabase (Supplementary Fig. 1; Supplementary Table 1-**5**)

Genes (358): CDC73 SRSF2 GATA2 BRCA2 PAX9 FOXP4 NPM1 HSP90AA1 ESR1 ARID1B CHEK1 VEGFA CTNNB1 WSB1 CDKN2A AURKA HOXA3 PRDM9 ELK3 ABL1 PARP10 SMURF1 BCL11A TGFBR2 ARID1A BAP1 PTCH1 MAP2K7 RSPO3 USP9X RAC1 CDH2 MAP3K8 MAP2K1 PLCG1 YWHAQ MSH6 MEN1 ATM TET2 CDH5 GATA6 SOX10 MAP3K6 COL22A1 APC PRKCI ALK PTK6 FGFR1 HRAS HSP90AB1 GUCY1A2 MRE11 EZH2 KIT MAP3K13 RICTOR FGFR3 MAPK8 NOTCH3 FLT4 MSH2 IGF2R SUFU FH EPHA6 SMAD4 SMO CDKN2C MAP3K2 RPTOR PTEN INHBA MAP4K3 EEF1A2 NTRK2 CDK8 SRC PBRM1 CDH20 NRAS SOCS1 ETV1 AKT1 PIK3R2 ATRX EMSY FANCF CDK12 CCND1 KDM5A PDGFRB FOXA1 BCL2 PRDM1 MET SMARCB1 NOTCH1 CDC6 MAP3K4 FOXO1 NKX2-1 BCL2L2 TSC2 BCL2A1 RUNX1 NCOA3 CD79B EPHB6 NFE2L2 PHGDH DDR2 KMT2A YAP1 SOX9 KAT6B JUN HMGA2 MAPK1 MAP2K6 MAP3K14 CCNE1 ASXL1 RET MDM4 KRAS MAP4K4 DDX11 FANCG FAS RAF1 GAB2 MAP3K11 RARA H3-3A KDM6A YWHAB NSD3 ERCC3 PHF6 BCOR CCND2 RAB25 ROBO2 TBX3 FANCC PTP4A3 CTCF LGALS7 TOP1 ZRSR2 JAK1 FBXW7 NGFR AMER1 ABL2 YWHAZ ERCC4 STK11 BAG4 DDX3X CHEK2 PIK3C3 CRKL RB1 FLT1 TP63 NOTCH4 RPS6KB1 FANCA FANCD2 MAP3K3 BUB1B MRAS POU1F1 MTOR EP400 FANCE FGFR2 ERBB2 TSHR MED12 H3C2 KDR TRAF2 MDM2 BRAF NTRK1 ACVR2A WT1 INSR MYB XPA MLH1 ATR MAPK7 TP53 JAK3 CBL NF1 BRCA1 MPL GNAS BCL6 PALB2 DICER1 PAK1 EPHB1 CD79A IL7R NBN PHLPP2 CREBBP MYD88 AXIN1 PRG4 MAP3K9 GABRG1 AKT2 GRB7 MAFA PDGFRA GNA11 PIK3CA MED29 CHD1L OR5L1 IRS2 MYOC MAP2K4 MYC XPO1 AR BLM GRID1 CKS1B ARID2 MED12L ROBO1 LTK SMARCA4 SPOP MAP3K1 CDH1 CCND3 MYCL TERT BRIP1 DCUN1D1 ID1 MAP3K7 ERCC5 SHC1 KMT2C EIF5A2 KDM5C PTPN11 ADGRA2 GATA3 IDH1 DNMT3A TBX22 CHD1 CARD11 MYCN GRB2 SETD2 PPM1D U2AF1 KEAP1 PIK3R1 PRKCG TNFAIP3 BIRC7 MED13 FBXO11 FLT3 AKT3 EPHA5 IDH2 JAK2 MST1 ARAF E2F3 MAP3K5 BIRC2 TSC1 PREX2 RSPO2 CASP8 NCOA2 NTRK3 FGFR4 EPHB4 RRM2B MAPK9 ROS1 SMAD3 ARFRP1 MYO3A DAXX SMAD2 BCL2L1 AURKB VHL MAP3K12 MAP2K2 ERCC2 ZNF217 PIK3CG IGF1R CEBPA EPHA7 EPHA3 RAB23 MTDH GPC5 FADD PTP4A1 MAPK10 EP300 SFTPA1 MUTYH CIC ERBB3 GNAQ RNF43 PTCH2 PPP2R1A XPC PAK3 SF3B1 CDK4 STAT3 CDKN2B SKP2 NOTCH2 CDKN1B DYRK1B BPTF IKBKE ERBB4 TP73 MITF GATA1 MCL1 SOX2 HNF1A NF2 EGFR MYO5B PAX5 REG4 FOXL2 CDK6 MAP2K5 SLIT2
Column: NIHMS57096-supplement-7.xlsx-Suppl_Table_7-Unnamed_1
Caption: sequencing of 360 cancer genes (n=4; Supplementary Table 6) or 28 angiogenesis-related genes (n=24; **Supplementary Table 7**)

Genes (709): PROKR1 KCND1 SLC35G1 CSPG4 ABCA6 PLD1 HRAS HAUS6 SET HIVEP2 ATP8B1 FCGBP SYNE2 BRPF3 FLG COL15A1 COL6A3 COL12A1 B3GAT1 MSR1 MYO15A PRDM9 SLC22A15 SMARCD1 EYA4 OR10AD1 PIGG HPSE CSMD3 PTPRB AHR PIGC LIN54 MAGEB4 GRIA1 KCNH1 TANGO6 NCOR1 PNPLA4 SATB2 IL33R SKI F8 DMP1 TNNI3 SRGAP3 GPR132 RAP2C FZD6 ZNF426 BLOC1S5 ZNF318 PCDHA12 RASSF6 PCDH7 FLG2 HSPH1 TEP1 DNAH9 ZNF662 KLF2 NPBWR2 SLC49A3 RNFT1 SETD2 PREX2 OR2AE1 DNAH6 PCNX2 CPD CACNA1G DNAH3 SYNE1 C4orf50 CDKN2AIP TNS1 NUP205 SMARCA1 AKAP4 OR2AG2 XPO1 KEAP1 ESR2 SLC15A5 H1-5 CLEC4F ZFP37 RPL36AL PKHD1L1 GAS2L1 FYCO1 GK2 ERCC6 IFT140 CPXM2 C17orf107 POLD3 FAM171B ARMCX4 PLEKHH1 SLC3A1 RIPK4 OSBPL6 DOT1L KDM6A FREM2 SVOP MUC5B SLC30A8 GRK4 PTPN5 PELO ANKRD35 NXPH1 TSSK6 FBXO36 KLHL11 TG RIMS2 FMNL2 CLCN2 UNC13C CHI3L1 KRT28 HEXB PIGT BICRA ALOX5 PGM2 IRAK3 TGFBI GZMA KIF19 CFAP20DC KIAA1328 ZBED8L EDA2R AUP1 RESP18 LGI4 DMD PTGS1 ZNF474 CREBBP TMEM132D GDI1 KIF26B KLKB1 XRN2 CR2 HTR3E RYR2 ZNF827 QPCT VPS13D NXPH2 CCDC61 NIN FGD2 DZIP1 LCE1F TLE1 TRRAP SRCAP GCM1 KCNA3 AMBN PENK ENKD1 GPR137C BCL11B POU3F4 ERG28 SMARCA5 LRP5 CSMD1 ZP4 UTP4 UHMK1 MAP3K19 IL20RB MAN1B1 HOXD8 OR1A2 PCLO CDH9 SETMAR OR10K2 IQGAP3 FUNDC2 UGT1A5 PRTN3 CSMD2 TAAR8 UPB1 OMD PACSIN2 ZNF804B SCN1A SHISA7 ITGAL ZEB2 MICAL2 PIDD1 ERCC6L ABCB4 KRCC1 RFX7 MRS2 DNM1L ZNF177 ACP7 CSH2 NR5A1 RBM20 TMEM204 CCDC190 NF1 FYB2 RPH3A NBEA PHKB GRK6 DEAF1 ESPL1 SEC31B SBNO2 FOXP3 ADAMTS17 OCIAD1 TFIP11 NPRL2 CCAR1 CDC16 KLHL20 EPS8 CACNB4 ARHGAP30 C1orf74 POF1B C3 NOTUM CGREF1 ASB15 KIF5A NOS1 ANK3 GPI PCDHB7 NLGN2 CKM MS4A14 SPATA31E1 MCCC2 FMO4 POLD1 PRAM1 ZIC1 RCN1 ZNF729 KIAA1755 JAKMIP2 CACNA1H GRIN2D FKBP15 GDF10 C19orf38 PABPC3 TNFSF9 TGS1 SLC6A4 KCNA6 ITPR3 LAMA2 DZIP1L ODAD2 OR4P4 PCDHB16 L1CAM SPTA1 IBSP FAT1 CNTNAP5 KCND2 FAM133A RTCB GALNT3 COL4A6 TIAM1 APBA1 IZUMO4 ADAMTS16 FANCE TTLL12 ETV6 QRFPR ABCB11 CCT7 OR4C15 ASCL1 ECSIT MECOM ZNF236 NPC1 PARP14 TMEM203 ZNF80 NOP9 USP40 KBTBD8 COPE CD300E UNC80 EPHA6 TOM1 RSPH1 ADCY9 NAA40 TES BRD4 XAF1 TNMD FSAF1 RSAD1 ZBTB32 VSIG8 OR56B1 PPP3CA RYR1 ADHFE1 INTS4 CARTPT FAT2 FAM110C ZSCAN5B DDX53 ARID1B OR2A14 GPR174 DNAH7 NUP98 PADI3 POC5 DEFB110 F5 KIAA0825 KDM4B TP53 DEUP1 ASZ1 EVPL MMP25 KIR2DS1 NEBL GJB4 RELN ARHGAP24 TBC1D31 MAPKAP1 CAPN5 KRTAP13-4 DNAJC4 ZNF425 AIF1L GNB4 FGG DEPDC4 MAP4K2 OR5K2 PISD RPH3AL ITIH5 DYNC2LI1 RHPN1 DCAF12L2 ATP12A LRP1B ARPC1B ROCK1 FAM8A1 NPY5R SHANK3 PI4KA GAS7 ARHGEF11 AWAT1 OR51G2 PATL2 PBLD MYO1G CDKN2A BLTP2 SLC22A24 TRIM26 OLR1 GLOD4 ZFC3H1 XYLB OASL SLC41A3 PGLYRP2 TFR2 GADD45GIP1 DLX3 H3C6 TMPO SPATA7 UMPS CDKL1 CST5 WDR87 NBEAL2 MED24 STMN2 ATAT1 SLC25A41 POR ERC1 MYH10 DAW1 F2RL2 HOXB2 DNASE1L1 SLITRK6 PTPRZ1 TRPM8 RHPN2 CYP1A1 ARFGAP2 PIM1 USP53 DRC9 PRKN NLGN1 C11orf24 SI AKT1 CLVS1 SACS NDUFS5 SLC35F4 PLAT PCNX4 ATP1A4 LIPH USF3 MAP1A COL9A3 FAM170A CPNE1 ABT1 UACA LPAR5 VWDE NOTCH3 MYBPC1 PGA3 FBLN5 TNNT3 CSF2RB RGL3 AFDN CFAP47 KNG1 HLA-DOA MYO9B RTP3 ATP6V0D2 LARP1B PRKCE CFAP95 ATXN7 RASAL2 RASD1 SIGLEC11 MYH3 CDH6 ZFR2 CDK7 MDGA1 MAST1 GCLC MAGEE1 ADRA1D CEP97 HYDIN NUP155 PAQR7 PON1 CMTR2 ADGRV1 EIF4G1 NAA50 DSCAML1 NSUN7 TP53BP1 TTN TMEM201 FLNC RGS9 SVEP1 AKAP8L USP7 NALF2 PIWIL3 PCDHB13 DYRK4 MGAT4B ALOX15 OR10R2 SLC52A1 IFT70A GNA11 TAOK2 NLRP14 FANCM MAP2 MINAR1 PLIN4 PARN CRB2 DGLUCY MYO18B DOCK7 MACROH2A1 CHST1 OR2M3 CERT1 CYP7A1 IFNA2 RAI1 HPGD DDX27 ZNF292 CGGBP1 ADAM7 PHYHIPL UBE4A WHRN AP1G2 DDC KIAA0319 DNAJC3 ZNF564 ZFP28 ATP10D OCA2 WBP11 KCNB2 CBR1 EML5 TULP3 KIF21A PNPLA7 VWC2L NKX1-1 ASXL3 USP24 CHRM1 ANKHD1 H2BC14 PREPL DCLK3 PLCG1 GRID2 ZNF516 RNF182 SUSD1 BBS7 DHX37 VWA5A CASP8 TAF1L DNAH14 DYNC1H1 LRRN4 RBM22 ATP10B DSG2 PTPRT TMEM267 APC2 KCNC2 RFX2 MVB12B EZH2 HERC2 RIPOR2 TMPRSS6 PIF1 PTK6 ZXDC OR51T1 SYNPO2 CEACAM1 RAB34 MMP13 TBKBP1 ARHGEF7 GPATCH2 MAP7 MAPK4 ADCY8 KRT35 STAT6 STAB2 YY1AP1 TRO ABCA13 PRRC2A SUCLG1 PHLPP1 CACNA1E PCDH20 CCT2 CDYL2 SEC24B DNAJC11 NLRP9 DOCK2 ZFAND2B FAM120C ERICH3 DCAF12L1 L1TD1 CCDC121 TOM1L1 KIF24 TBX6 IQCB1 HTR2C MUC16 TBC1D9 ASH1L OR2T7 ABCA7 OR5B17 BNIP2 ABCA10 KCNA4 TLN1 TCAIM ZDBF2 SNRPA1 ADAMTS20 ZNF594 C6 CFAP91 SLC4A11 SLC39A12 ZBTB39 OR52R1 DCC SIK2 ASXL1 SLC8A3 KDM6B ARSB ADGRL3 IFNGR1 FKBP8 PIK3CB SLC26A7 RTN4 ZNF503 PGAP1 SCRIB UBE4B OR6V1 SF3B4 DNAH8 ANKRD24 CALM3 RAB5C ERLIN2 MYH13 CYP2U1 TRAF7 F2 SLC25A47 CNR1 FAAH2 DEPDC5 EYS SPATA31D1 FLCN CHMP2A ST6GALNAC1 SPATA31G1 MYH14 GDA DNAI4 PCDH10 PKHD1 TMEM161A SPDEF MED12 ITK NRAS GALNT6 MYO3B DSEL SART3 ACSM1 LYZ SHFL VCAN MYH4 DCST1
Column: NIHMS57096-supplement-3.xlsx-SuppTable2-Unnamed_7

Paper: PMC4032873
